Source: Rummagene, which extracts columns of genes from supplementary tables. Genes are given as human symbols even where the study used another organism, and not in the table's order.

Genes (6): OAS1, ISG15, FADD, GAPDH, IFIT1, MAVS
Column: fvets-11-1380144.nxml-Table_2-Primers

Paper: PMC11033513
